Paper: PMC4641790
Gene lists read by software from the paper's tables and supplementary files (Rummagene). Names were converted to human gene symbols, whatever the organism studied; row order is not kept.

Column: v1.xml-Table_2-Protein
Genes (8): DDX4, GATA4, GFRA1, KIT, RET, SOHLH1, SOHLH2, STRA8
